Paper: PMC10792163
Gene lists read by software from the paper's tables and supplementary files (Rummagene). Names were converted to human gene symbols, whatever the organism studied; row order is not kept.

Column: 41598_2024_51636_MOESM2_ESM.pdf-2-ENSG00000164220; 41598_2024_51636_MOESM2_ESM.pdf-2-F2RL2
Genes (26): RHOA, CFHR2, APEH, FAM9C, FAM20C, GPX1, GUCA1C, NAXD, DAPP1, MAST4, NR1H3, AJM1, GCDH, CYSTM1, PRB1, MAP1S, DAG1, CAMKV, IQGAP2, CWF19L2, RGS5, PCP4L1, NICN1, MS4A2, TCTA, BSN

Column: 41598_2024_51636_MOESM2_ESM.pdf-3-ENSG00000173852; 41598_2024_51636_MOESM2_ESM.pdf-3-DPY19L1
Genes (31): OR8J3, PFDN1, CAPN7, TCHP, SLC35G6, MICU3, ANKRD13A, ZNF783, KDM5C, GON7, MON1A, H2AZ1, TRAIP, CTH, GIT2, VAPA, CEACAM6, SSC5D, ATRNL1, NKX1-1, ARMCX4, GNAT1, ANO5, UPP2, ACP2, LUM, PRRT3, RSPO4, MADD, MYBPC3, MST1

Column: 41598_2024_51636_MOESM2_ESM.pdf-4-ENSG00000149182
Genes (32): OR4C5, CST1, JCAD, SPMIP7, KLHL33, DAND5, FAT4, TTC39B, MTFP1, ANO6, PLEKHG3, POLR2A, TPH1, PCDHGC4, OR5F1, PACSIN3, ARL4D, TCEAL7, OR5T2, SYCE2, FOXP3, LRRC42, LDHAL6A, MS4A4E, HCN4, SLC50A1, ZBTB4, JPT2, TBX20, IP6K1, MPZL2, PLPP4

Column: 41598_2024_51636_MOESM2_ESM.pdf-4-ARFGAP2
Genes (31): TTC39B, ZBTB4, IP6K1, OR4C5, MS4A4E, CST1, PCDHGC4, DAND5, FOXP3, TCEAL7, ANO6, OR5F1, JCAD, TPH1, TBX20, HCN4, OR5T2, FAT4, LDHAL6A, MTFP1, SPMIP7, ARL4D, LRRC42, PACSIN3, PLPP4, KLHL33, MPZL2, SLC50A1, POLR2A, SYCE2, PLEKHG3

Column: 41598_2024_51636_MOESM2_ESM.pdf-5-ENSG00000129194
Genes (29): CFHR5, OR8H2, FCHO1, ZBTB41, ARHGEF35, CLDN24, RAB40A, CSTPP1, INSL3, LAMTOR3, OPN1LW, OR11H4, C12orf76, OR8H3, SSR3, GLTP, TBX21, LEUTX, CFAP36, IL1R2, CLIP2, RASSF3, LGALS3, DNAJB14, ZDHHC2, PCDHGC5, LAMA3, CABLES2, P3H2

Column: 41598_2024_51636_MOESM2_ESM.pdf-5-SOX15
Genes (30): CFAP36, CSTPP1, PCDHGC5, LEUTX, ZDHHC2, LAMA3, CFHR5, INSL3, OR8H2, C12orf76, ARHGEF35, FCHO1, IL1R2, SSR3, LAMTOR3, CLDN24, CLIP2, PLEKHG7, DNAJB14, OR8H3, RASSF3, ZBTB41, LGALS3, P3H2, TBX21, RAB40A, OPN1LW, OR11H4, CABLES2, GLTP

Column: 41598_2024_51636_MOESM2_ESM.pdf-6-ENSG00000147206; 41598_2024_51636_MOESM2_ESM.pdf-6-NXF3
Genes (30): CNOT7, GNAO1, TMEM221, LRRC55, ASPM, RBM5, DUSP28, OR2B6, KCNH8, CHRNB1, PDE7B, OR8J1, CARS2, CFHR4, CEP19, TAP1, UBA7, LAMB2, MAGEL2, GABRA2, COA1, UVSSA, MRPS15, MPDU1, PCDHGC3, MYT1L, SLC46A2, OR5J2, CYTH4, OSCP1

Column: 41598_2024_51636_MOESM2_ESM.pdf-7-ENSG00000010319
Genes (29): NOXO1, PHF12, CRAMP1, WDR91, PADI1, RNF123, OR10AG1, GPR137C, NXPH2, GABPB1, CRYGB, ANKRD29, RSPH3, PRODH2, HSPA1B, STK17A, NPFFR2, PIP5K1A, DHX58, ADHFE1, COLQ, BEST2, GSAP, EPHX1, ITGB3, GCHFR, C11orf71, RPS21, FCRLB

Column: 41598_2024_51636_MOESM2_ESM.pdf-7-SEMA3G
Genes (30): RNF123, GPR137C, FCRLB, BEST2, GSAP, HSPA1B, ADHFE1, CRAMP1, RPS21, RSPH3, STK17A, POM121C, DHX58, PIP5K1A, GCHFR, NOXO1, WDR91, ITGB3, NPFFR2, NXPH2, OR10AG1, GABPB1, PADI1, PRODH2, EPHX1, ANKRD29, C11orf71, COLQ, PHF12, CRYGB

Column: 41598_2024_51636_MOESM2_ESM.pdf-8-ENSG00000134574
Genes (5): ARFGAP1, CDRT15, APBB3, SLC46A3, MST1R

Column: 41598_2024_51636_MOESM2_ESM.pdf-8-DDB2
Genes (7): APBB3, MST1R, OR5D13, CDRT15, SLC46A3, ARFGAP1, ITGB3

Column: 41598_2024_51636_MOESM2_ESM.pdf-65-Unnamed_1
Genes (6): CDS2, MBOAT1, DGAT1, PLD2, MOGAT1, MOGAT2

Column: 41598_2024_51636_MOESM2_ESM.pdf-66-PLD1
Genes (5): MBOAT2, CDS1, MOGAT2, PLD2, MBOAT1

Column: 41598_2024_51636_MOESM2_ESM.pdf-74-DGAT2
Genes (6): PLD2, CDS1, MBOAT2, MBOAT1, PLD1, CDS2

Column: 41598_2024_51636_MOESM2_ESM.pdf-77-Unnamed_1
Genes (7): WASL, ARPC5, ARPC5L, ARPC3, ACTR3B, ARPC2, ARPC1A

Column: 41598_2024_51636_MOESM2_ESM.pdf-78-WAS; 41598_2024_51636_MOESM2_ESM.pdf-95-WAS
Genes (7): ARPC1A, ACTR3B, WASL, ARPC4, ARPC3, ARPC5, ACTR2

Column: 41598_2024_51636_MOESM2_ESM.pdf-79-ARPC2
Genes (6): ARPC3, WASL, ARPC4, ARPC5L, WAS, ACTB

Column: 41598_2024_51636_MOESM2_ESM.pdf-81-ACTB
Genes (6): ARPC5, ARPC2, ACTR2, ARPC5L, WAS, ARPC4

Column: 41598_2024_51636_MOESM2_ESM.pdf-83-ARPC3
Genes (6): ACTB, ARPC4, WAS, ACTR3B, ARPC5, ACTR2

Column: 41598_2024_51636_MOESM2_ESM.pdf-85-ARPC2
Genes (7): ARPC5, WASL, WAS, ARPC3, ARPC1A, ACTB, ACTR3B

Column: 41598_2024_51636_MOESM2_ESM.pdf-86-ACTR2
Genes (6): ARPC5L, WASL, ARPC4, ACTB, WAS, ACTR3B

Column: 41598_2024_51636_MOESM2_ESM.pdf-88-ARPC5L
Genes (6): WASL, ACTR2, ARPC5, ARPC4, ARPC1A, ARPC3

Column: 41598_2024_51636_MOESM2_ESM.pdf-90-ARPC1A
Genes (6): ARPC5, ARPC2, ACTB, ARPC5L, WAS, ACTR2

Column: 41598_2024_51636_MOESM2_ESM.pdf-92-ARPC3
Genes (6): WAS, ARPC1A, ARPC2, ACTR3B, ACTB, ARPC5L

Column: 41598_2024_51636_MOESM2_ESM.pdf-94-ARPC4
Genes (7): ACTR3B, ARPC5, ARPC1A, ARPC3, ACTB, ARPC2, WASL

Column: 41598_2024_51636_MOESM2_ESM.pdf-96-ARPC2
Genes (5): WAS, ARPC5L, ARPC4, ACTR2, ACTB

Column: 41598_2024_51636_MOESM2_ESM.pdf-98-ACTB
Genes (5): ARPC1A, ARPC4, ARPC3, ARPC2, ARPC5
